Paper: PMC5068951
Source: Rummagene, which extracts columns of genes from supplementary tables. Genes are given as human symbols even where the study used another organism, and not in the table's order.

Column: supp_g3.116.033829_TableS3.xlsx-CdSO4_sensitive-Human
Caption: Supplemental Material
Genes (45): PEX3 LAP3 RGP1 NADK FLCN EXOC5 VPS35 COQ5 CAPZB ACP1 OXSM MAPK14 GID8 PPTC7 COQ9 EMC1 COQ3 THOC7 PEX10 NUP93 STX16 ATXN7L3 STX8 DOHH MMS19 AANAT ASH2L MPC2 FDPS COQ4 AP3D1 PDSS1 TRRAP TADA3 ALDH18A1 GSS NALCN SNX1 SQOR VPS29 ABCB6 RPL30 PEX6 GCLM SGF29

Column: supp_g3.116.033829_TableS4.xls-NaAsO2_sensitive-Human
Caption: Supplemental Material
Genes (56): COQ3 CUL3 TOMM70 CSNK2B DDB1 SOD2 SLC25A38 OXSM ATXN7L3 PFDN4 AANAT PDCD5 MRPL1 PFDN5 PBRM1 IMMP2L GSS COQ5 ATP5F1A COQ8B PDSS1 OGDHL PFDN6 SQOR WDR59 NFYC PEX10 MAPK14 TXN2 COQ4 TOMM7 GCLM PEX12 ATPAF1 ARFGEF2 ARF6 PEX19 ADK PEX1 COQ9 PEX6 MAPK7 CHD2 UQCR10 PEX13 ELP4 MPC2 RICTOR PFDN2 PGAP1 COQ7 MMS19 VBP1 ATP5F1B PEX3 MDH2
